Paper: PMC8186192
Source: Rummagene, which extracts columns of genes from supplementary tables. Genes are given as human symbols even where the study used another organism, and not in the table's order.

Column: 12935_2021_Article_2000.nxml--Gene
Caption: clinical outcomes, we employed univariate COX regression analysis and identified 6 sIRGs, such as CXCL1**2**  The results of univariate Cox regressionCXCL12INHBARUNX1JAG2CCL19IFITM2
Genes (6): CCL19, CXCL12, IFITM2, INHBA, JAG2, RUNX1
